Paper: PMC4107146
Source: Rummagene, which extracts columns of genes from supplementary tables. Genes are given as human symbols even where the study used another organism, and not in the table's order.

Column: v1.xml-Table_1-Unnamed_0
Genes (8): FBXW7 SRC BRAF TP53 CTNNB1 APC PIK3CA KRAS
